Paper: PMC5812111
Source: Rummagene, which extracts columns of genes from supplementary tables. Genes are given as human symbols even where the study used another organism, and not in the table's order.

Column: 12935_2018_519_MOESM2_ESM.xlsx-Sheet1-Up-regulated_genes
Caption: in Fig. 3a. Standard selection criteria to identify differentially expressed genes are as follows: log**2**  Additional file 2. Additional table
Genes (473): ATP6V0B LMAN2L PCBD1 IRF1 ALG5 TNFAIP3 COL15A1 LRRC1 TNFAIP6 CDS1 EPDR1 CSTA GLB1 BEX4 NAT14 HERC6 EDEM1 CFAP36 ENTPD7 SEL1L3 PARM1 SLC7A11 CXCL1 LRMDA TMEM71 GSTM3 TDO2 EGF IFIH1 ANGPTL4 ZMAT1 RORA ABCB4 COL4A5 STC1 SQOR RNF103 KDM3A ATP13A2 ARMC9 TFPI TAC1 FAM20C SERPINB1 CCNJL NEURL1B HTATIP2 ALDH3A2 COL18A1 H1-2 CBY1 AKIRIN1 TMEM156 BIRC3 SCG5 ZNF229 GSKIP PHOSPHO2 NUDT9 VPS11 CXCL2 TNFRSF9 ICAM1 KCNT2 IFIT3 SQSTM1 GSR OTUB2 SLC6A6 PCDH9 DUSP5 CDH13 NINJ1 CDS2 PTGS2 TMEM245 SLC17A5 TENT5C ADIPOR2 CYP1A1 SLC7A5 CSNK2A2 AKR1C2 NAV2 NEDD4 NUBPL IL1B CXADR BMP2 SRGN MYH15 VLDLR LACC1 TSPAN3 KCTD20 PGAP6 PRKAB2 CD82 CEBPD PGD TGFBR1 BLOC1S4 NFKBIZ UCHL1 BSCL2 TAP1 GPC2 LONRF1 ZCCHC3 PHKA1 H2AC6 CCL2 CHST15 PARD6B ZNF559 POPDC3 LEPROT QSOX1 GDE1 ARHGAP26 H2AC18 STOX2 FAM13B NUPR1 IFNAR1 CPD SLC12A8 KIAA0319L CNEP1R1 PCDHB2 FIBIN CFAP300 GSAP TMEM45A BTF3L4 ACYP2 TRIB3 EEIG1 AFP EFNA1 JARID2 PXK NLK KCNN3 SLC35G2 RFK DYNC2I1 B3GNT5 GKAP1 NSUN7 WEE1 SUSD1 PACC1 CTSS NKD2 ATP6AP1 ELOVL6 DDIT3 ALDH2 XKR9 GOLM1 GLA PMAIP1 DENND11 NMU PKD1 MSC MTHFR ZNF773 GOT1 AIFM2 ALDH3A1 TMEM205 ZNF721 MX1 ZNF404 EYA4 BRWD3 CYSTM1 HTRA1 COL7A1 AK4 ANKRD46 HCCS ZNF267 ZNF45 RUNX3 GCAT MT1F CAB39L ITGAV PSAP DGKD ITGA8 PATL2 RASL11B EPHX1 ZNF419 ZBTB48 SRPX2 ITPR1 IL1A PEX7 NME5 PANX1 TM4SF19 P4HTM FUCA1 PARP14 MGST1 BCHE AKR1B15 VPS33A BICD1 FHAD1 ARRDC3 ENO2 RNF217 ZNF84 ENPP4 TPST1 INTU SLC35F3 SESN2 CASP6 NADSYN1 MNX1 C5orf46 PLEKHB2 IFI27L1 PHGDH TRIM16 GYPC IL11 TBC1D10A AK5 DBNDD2 TSPYL5 ARHGDIB RGS16 SLC15A3 FRZB RHEBL1 PKD2 LRIF1 EVI2B OSGIN1 TUBA4A DNAH7 KLHL23 FADS3 PDK4 SMOC1 EID3 TLR3 MLLT11 RSPO3 IVL RABL2B ERO1A IER3IP1 REL ABRACL NFKBIA PLAAT4 ABCC3 INHBE IER3 CDC25A SCG2 RRAGD TRPM4 MYLIP MTHFD2L UBXN4 MKX ST6GALNAC3 KIF6 SLC3A2 RNASEL TDRD7 CLVS1 CDK5RAP2 RCHY1 MOV10 DDRGK1 BTN3A2 C6orf47 TMEM140 STX6 HPCAL1 CYTL1 IL24 CXCL3 SNX4 HMGCL ACP6 PLOD2 KCNE4 C3 SPANXB1 FICD AGO4 PPIF ZNF140 PLAU DDR1 DCAF7 GRIP1 SPP1 PTGR1 GRAMD1B SLC40A1 KLHL28 SLC27A2 GK BIN3 VPS37B GFPT1 AKR1B10 SERP1 MRPL33 CCND2 PPP2R5A CA8 KYNU EPHX4 NAT9 C10orf90 ZCCHC18 UBE2L6 USF3 CLGN CTSD ASNS RPUSD4 GANAB DGKG MFSD12 IL7R GCLM LGALS3BP GPT2 SDSL HES6 BTN3A3 MYEF2 DCP2 PLEKHA8 ANKRD52 PDRG1 DRC9 ALPK2 NQO1 SFMBT1 ZNF134 SLAIN1 RNF182 IFI16 GXYLT1 TTLL7 ZNF544 IFI30 SMIM43 TMEM219 AGTRAP SLC67A1 PLEKHJ1 FBXW9 AADAC SLC7A7 LHX8 C12orf76 TTC12 ATP6V1A PRDM4 SEC11A ERO1B TMEM38B ZNF502 CPT1A HS6ST3 TNIP3 ZNF268 P4HA2 OPTN ANXA10 TRAF3 ZNF562 PAWR PLAT CLIP4 DDIT4 ENKD1 SFXN3 SCN9A IL6 ZNF20 EIF1B SPAG4 PSENEN GCHFR ZNF426 CREG1 MZT1 RASEF FBXL13 DNAJC6 DUSP28 LAMTOR4 ECM2 DDX43 ACO1 PCTP SECISBP2L MEGF9 TSPAN19 LONRF3 PIR KLHL15 SLC24A5 ZNF177 TALDO1 MEGF8 CXCL8 STC2 GSTA4 PHF10 PIBF1 NMI BPHL MOCOS SYNGR2 ZMYND12 SLC35D2 GCH1 MOAP1 LAMA1 LCOR IGF2BP1 QPCT LY75 DUSP4 NIBAN1 TNFRSF10B CADM1 RELB THBS2 FLRT1 SLC46A3 DENND2A CD163L1 OTUD1 IGF2R ADORA2B TMSB15A LY96 ASS1 IRAK2 RIPOR3 SORT1 RWDD2A GRB10 RTP4 TP53INP1 GCNT2 PMEPA1 BEX2 HSBP1L1 TMTC3 MCOLN3 CFAP45 CDKN1A

Column: 12935_2018_519_MOESM2_ESM.xlsx-Sheet1-Down-regulated_genes
Caption: in Fig. 3a. Standard selection criteria to identify differentially expressed genes are as follows: log**2**  Additional file 2. Additional table
Genes (621): HOPX RNF10 NRBF2 TGFBR2 RAD18 FAM234A CNN3 MAP1LC3B LRRC17 CA12 ADGRA2 UQCC3 RBM17 PTGER2 SUN3 MSANTD3 CTSB LRCH2 FGF2 TIMM50 PPP3CA MCMBP RAD17 DAB2 MRAS ANK1 DLX6 LMNB2 TCF12 CCDC3 DCAF4 ARPC1A IGFBP6 SRI PLCL1 GALNT10 HHIP TMEM74 PCNP CSNK1G2 LBR TCEANC2 DIABLO SHISA2 FAM171B ZC2HC1A UACA PRELID1 ACTG1 DUT HRH1 NGF VEPH1 TADA3 SRSF1 OPN3 TRMT1L PFN1 EPHA5 PPP2R3A ETF1 PNRC2 MEOX2 TIPE3 PIGW BCLAF1 TFDP1 TATDN2 EIF2S2 SPRED1 FBXO43 GATA6 CCBE1 PSMB2 MACIR GBP3 CD9 AHNAK HAS2 FAM114A2 EIF3C CALD1 EMP1 FRMD5 TRERF1 CYB5R4 FUBP1 CREBL2 CTSC ID1 POFUT4 MEX3C SNX30 FKBP7 TRHDE TRIM8 BCAS2 PNKD PCDH18 POLE2 HMGN3 PAAF1 C12orf75 RGCC JCAD TMEM132B HABP4 DDX21 ZRANB3 RFLNB PNO1 AVEN TMEM126B FCF1 SLC25A32 PXYLP1 SNAI1 HNRNPUL2 CDC42EP3 NABP1 MRRF COMMD1 ZNRF2 DNAJC14 ID3 PPFIBP1 UBE2N INTS15 HOXB2 JAM3 CEMIP2 C18orf54 COQ7 MLKL GTPBP10 MET PHF14 ESCO2 BCL7C ATG4C KIAA1549L HPS3 STOML2 SUPT4H1 DCN DCAF12 ABI3BP UGDH SOCS2 KDM1B MOB3A PCBP4 SFRP1 MARCKS KAT7 BMPER RELCH CCN1 RPL7L1 NETO2 HDAC1 TCF7 SYDE1 KLF4 MFN2 S1PR2 TUBB3 GRAMD2B S1PR3 NOB1 TXLNG SGCD RGS10 FPGT SUMO2 SKI SLF2 RP9 LMO2 CTNNAL1 ST8SIA1 CCDC28A HIBADH MOSPD1 BMPR1A TBC1D7 NOL10 PTGFR RRS1 TRIL USP1 NR2F2 FRMD6 VPS54 MOSPD2 DPYD MALL MBNL1 ANKRD54 CCDC47 SRPK2 FOXQ1 SGK1 SERTAD4 SPAST CAV1 ADCY7 SATB2 CKAP4 CXCL12 COL13A1 RPL22L1 H2BC12 TTYH3 ENTR1 ENPP1 ARHGEF25 STYX AFAP1L1 FBXO25 CADPS MYO9B MORN2 DDX24 UBE2R2 SNX24 RND3 STARD7 PTPN22 LY6K SEPHS1 ABHD14A-ACY1 BEND6 POLR3F MAPKAP1 HDLBP TCEA1 CERS2 ADH5 B3GALNT1 FBLN5 BRCA2 KARS1 CRYM INIP ASPN XPO6 GFPT2 RITA1 ARHGAP18 SLC8A1 REV3L SULF1 SF3B2 FOXC2 F2RL1 CENPK ARPC1B TMEM97 EHD2 RIPK2 TRPC1 CCDC85A OGFRL1 WDR36 CDH6 H2AX SACS SGPL1 CAP2 CYP27C1 DBR1 ZNF410 KCTD1 SLC35G1 KANK2 ARPC2 PID1 KCTD6 GREM2 CIZ1 HS2ST1 UNG CAPZA1 ARF1 TNNT1 H1-0 ARHGEF3 TAF11 PDCL APPL1 SLC38A4 OLFML2B FOXG1 FBN2 PLAGL1 EPHB2 PBX1 ANXA2 BLOC1S6 IRF2BP2 HDAC3 DPYSL3 RHOG LPAR1 LANCL1 ANKRD13A STK17A GNG2 TOR1AIP1 DACT1 EPHA3 CLIP2 MATN3 LSM6 PUSL1 ZNF593 WSB2 FGF5 FCHO2 BPGM HSCB TMTC4 GOLT1B CAV2 CAPN2 GGCX CNN2 COL1A2 GLT8D1 APC FUT8 GPN1 STUB1 ANKRD13C ZBTB14 EIF3I SUMF1 CTDSP2 IRS1 VAMP7 CCDC92 GMPR NXT2 SRM NOL8 SRD5A1 OSBPL10 RCAN1 KCNB1 CRYZL1 PLPP3 CABLES2 DFFA MAGOH FOXN3 CCNE2 P4HB AFF3 NEFM ELK3 HS3ST3A1 DNAJC2 SETD9 FST ACAT2 SEMA5A PRPF19 ARL2 LRRC8E FGF12 MN1 PALLD RANBP1 TAF4B CDC123 RHOA PTAR1 ANKEF1 SLC25A39 SLC24A3 SIK2 CSK PIP4K2B NRIP1 HDGF MYO10 TMEM171 SNX1 PIK3CB SLC6A15 SNTB1 RPL19 CYYR1 ELFN1 NIP7 CHSY3 PEX10 MYLK PANK1 GALE RARS1 CAPN5 ZSCAN5A QSER1 SYNC PITRM1 PFDN5 TRIM14 NUP43 FAM171A1 SLC37A2 FAR2 R3HDM1 PABPC4 DSEL PDGFRB MRPL37 ECSCR DOCK10 NEDD9 TIPRL MINAR1 KCTD18 EVI5 TOX CDH11 VCAN EPHA2 POSTN RILPL2 STRN3 CAMK2D TSHZ1 RRBP1 SUCLA2 COL14A1 HCFC2 PSMD2 MALT1 CPED1 MRPL12 CASP3 KEAP1 UAP1 TAF9B FOXD1 CUTC SPOCK1 LCLAT1 MRGPRF GHR KIF3B DNAJC21 LIPA PDE5A IGFBP3 GLO1 GMCL1 GTF3A ZNF395 TOB1 NDP FTSJ1 ATAD3A PRIM2 COG8 FAIM LIN7A TMEM243 VASN BDNF RBMS3 S1PR1 CHIC2 TLE4 UPF2 FRMD4A GBE1 EXOC5 GLYATL2 DDX39A DACT3 CEP15 VSNL1 WDHD1 KCNMA1 BNC1 RBMS2 LOC728392 AIDA CEP55 NFIC RNF150 RGS4 CEP170 COL5A1 MRPS27 TMED10 AMMECR1 PPP6R3 GINS3 PPIL1 QRICH1 RIDA BASP1 ABR EEF1AKMT2 INSIG1 RIOK2 GDF6 PIEZO2 MAP4 ATP8B2 RSPO2 SLC38A2 DLC1 IDE ARMCX5 TIMP3 FBN1 OSTM1 LAMTOR2 PRSS3 SEC23B DONSON XKR6 ZNF644 DIAPH1 PRR16 CAVIN1 AURKAIP1 EDN1 COL3A1 CDK6 GABPA SYNCRIP ST6GAL1 GRIN2A CCN2 SRP9 EVI2A DRAM1 EEA1 GNAI2 SERPINE1 DCK UBASH3B CCL26 CRABP2 HMCN1 MSANTD3-TMEFF1 BRD3 NR1D2 ATF1 CNST LRRC8C CTPS1 SERPINI1 PRRX2 TP53RK MRPL15 LRRC32 EFEMP1 SCAI LDB2 DBN1 KLHL12 TSR3 L3MBTL3 TRMT11 SOCS5 DVL1 TOR1A NMT2 LOXL1 DKK1 PDZRN3 ISM1 SH3D19 PAGE5 TMEM200A B4GALT6 KCTD9 DDX19B RMI2 ZDHHC14 PUS10 DSCC1 C4orf46 SLC41A2 VTI1B LAYN DOP1B SYT1 CCDC80 RAD21 MXRA5 AGO3 ALKBH8 ATP6V0D1 CDK14 MCUB IFT54 TNFRSF10D CCN4 LURAP1L SLC30A6 ZBED2 NAP1L5 CNPY3 STRADB CHST14 FSAF1 PIMREG TCF4 PLXNA2 PGRMC1 RTCA SLC66A3 CHSY1
